Source: Rummagene, which extracts columns of genes from supplementary tables. Genes are given as human symbols even where the study used another organism, and not in the table's order.

Genes (17): ACTR3, BCLAF1, CTSB, ARIH2, GLUL, GXYLT1, SERPINB5, RCC2, MPRIP, FGA, EIF5B, RPS15, SMTN, PTPRB, GM2A, S100A11, IMPDH2
Column: 13287_2025_Article_4505.nxml-Table_3-Gene_names

Paper: PMC12261795
